Paper: PMC9912517 (part 3 of 3)
Gene lists read by software from the paper's tables and supplementary files (Rummagene). Names were converted to human gene symbols, whatever the organism studied; row order is not kept.

Column: 13578_2023_975_MOESM4_ESM.xlsx-I1234V-Supplementary_Data_2_List_of_differentially_expressed_genes_DEGs_in_the_different_16HBE_mutant_cell_lines_p-value_0_05; 13578_2023_975_MOESM4_ESM.xlsx-I1234V-Unnamed_1
Genes (394): A4GALT ABCA7 ABCC2 ABCD1 ABHD17A ABLIM1 ADD2 ADGRE2 ALDH1L2 ALDOC ALOX5AP ANK3 ANKRD1 ANKRD6 ANO9 APOL1 APOL2 ARFGEF3 ARHGAP45 ARHGEF3 ARID3A ARK2C ARL10 ARL13B ARL8B ARPC4 ARRB1 ASAP3 ATG7 ATP5F1D B3GALNT1 BAHD1 BANK1 BASP1 BDKRB2 BEX2 BEX4 BOK BRK1 BRPF1 BSG BTC C19orf25 C21orf91 C6orf47 CA13 CADM4 CAMK2D CAPN1 CASZ1 CBR1 CCBE1 CCDC120 CCDC174 CCDC88A CCL5 CD302 CD40 CDH4 CDR2L CDSN CERS6 CGNL1 CHCHD10 CHD9 CKMT1B CLIC5 CNNM1 CNTLN COL1A1 CPNE8 CPPED1 CRABP2 CSTB CYB5R1 CYP24A1 CYP2E1 DBNDD1 DDIT4L DIAPH2 DIP2C DLC1 DNAH17 DPP4 DRC11 DTX2 DZIP1 E2F2 EAF1 EAF2 EDARADD EGLN3 ELOVL4 EMB EMC3 ENOX1 ENPP4 EPHX4 EPS8 ERVMER34-1 EVA1C FAAH2 FABP5 FAHD1 FAM174C FANCD2 FAXC FBN2 FBXL17 FBXO2 FGD2 FHL1 FHL2 FLT4 FRMD4A FSTL3 FYN GALC GALNT5 GALNT6 GAREM2 GDPD3 GIPC2 GIPC3 GNAI1 GNB4 GPR176 GPX4 GRIN3B GSDME HACL1 HCAR2 HDAC11 HDX HERC5 HIC2 HIP1R HMOX1 HOMER2 HSD3B1 HTR7 ICA1 IFI44 IFIT1 IGFBP2 IGFBP6 IL17RC IL17RE IL22RA1 IMP3 IQSEC1 IRAK1BP1 ISG15 ITGA1 ITGA5 JAGN1 KAT2B KCTD12 KHDC4 KIAA1217 KIF16B KITLG KLHL29 KLK10 KRT19 KRT5 KSR1 LAD1 LANCL3 LAYN LCTL LHFPL2 LIN28B LONRF1 LPAR1 LRATD1 LRIG1 LRIG3 LRP3 LRRCC1 LSM3 LYPD3 LYPD6 MACROH2A2 MANEA MAP10 MAP1B MAP2 MAP3K20 MAP3K21 MAP7D2 MAP9 MARCKSL1 MBD3 MBLAC2 MCAM MED13 MEIOC MEOX1 METTL6 MEX3C MEX3D MFAP2 MGAT3 MICALL2 MID2 MIER2 MKRN2 MKRN2OS MNS1 MOCOS MORC4 MRPS25 MSRB3 MTMR14 MXRA7 MYEF2 MYO1G NBPF1 NEO1 NFIB NHERF2 NIBAN1 NLRP2 NLRP7 NOD2 NOL8 NOTCH3 NPDC1 NRIP3 NRP1 NSD2 NT5E NUP210 NYNRIN OCEL1 OGFRL1 OGG1 OSBPL1A OTULINL OXCT1 OXTR P2RY6 PALM3 PAM PAPPA PARM1 PARP8 PBX4 PCGF5 PCNX2 PCSK9 PDE9A PDLIM3 PEG10 PIK3C2B PKIG PLA2G2F PLA2G4E PLAGL1 PLD2 PLEKHG1 PLEKHG4B PLOD1 PLPP2 PNMA2 POLR2E POPDC1 POPDC3 POU5F1 PPM1E PPP1R9A PRKACB PRTFDC1 PRTG PTGS2 RAB5A RAF1 RAI14 RANBP17 RASGEF1A RASSF8 RBM11 RGMB RIBC2 RIN3 RNF2 RNF212 ROR2 RP1L1 RPL32 RPS6KA2 RPS6KA6 RPUSD3 RYR1 SCML2 SEC13 SERP2 SETD5 SGCB SGCE SGK2 SGO1 SHISAL1 SIM2 SIMC1 SIRPB2 SLC12A2 SLC22A15 SLC30A1 SLC43A3 SLC6A11 SLC6A6 SLC7A11 SLC9B2 SLCO3A1 SLIT3 SMAD1 SMPD3 SPEF2 SPTBN2 SRGAP1 SSR2 ST6GALNAC5 STEAP2 STK26 STRIP2 STX11 SULT2B1 SYK SYNE1 TADA3 TATDN2 TBC1D19 TBC1D8B TBX3 TCEAL8 TCF12 TCF3 THUMPD3 TM6SF1 TMC6 TMEM102 TMEM200C TMEM259 TMEM43 TMEM52B TMEM65 TMEM98 TMX4 TNFRSF8 TRABD2A TRIM2 TRIM29 TRMT11 TSPYL5 TTC39B TTYH3 TUBB2B TUSC1 TUSC3 ULBP1 VAV1 VEPH1 VGLL4 VHL VLDLR WASF3 WDR17 WDR18 WIPF3 WLS XK XPC XPOT ZBTB10 ZBTB32 ZC2HC1A ZDBF2 ZFAND1 ZFAND4 ZFP28 ZFP42 ZIK1 ZNF114 ZNF239 ZNF469 ZNF641 ZNF677 ZNF726 ZNF732 ZNF738 ZNF772 ZNF829

Column: 13578_2023_975_MOESM9_ESM.xlsx-G542X-Unnamed_1; 13578_2023_975_MOESM9_ESM.xlsx-F508del-Unnamed_1; 13578_2023_975_MOESM9_ESM.xlsx-N1303K-Unnamed_1; 13578_2023_975_MOESM9_ESM.xlsx-G551D-Unnamed_1
Caption: intersection of the total number of transcripts and proteins identified showed that about 810 (**9**)  Additional file 9: Data S7. List of genes in the transcriptomic dataset with correspondence in the proteomic data set (gene/protein pairs) in each 16HBE mutant cell line
Genes (813): AARS1 ABCE1 ACAD9 ACADM ACADVL ACAT2 ACLY ACO2 ACOT7 ACSL3 ACTB ACTC1 ACTG1 ACTL6A ACTN1 ACTN4 ACTR3 ADK ADSS2 AFG3L2 AGRN AHCY AHNAK AHSA1 AK2 AKAP13 AKR1A1 ALDH1A3 ALDH7A1 ALDH9A1 ALDOA ALPK3 ALYREF ANK1 ANP32A ANP32E ANXA1 ANXA11 ANXA2 ANXA3 ANXA4 ANXA5 ANXA7 ANXA8L1 AP1B1 AP2B1 APEX1 APMAP APRT ARCN1 ARF3 ARF4 ARHGAP23 ARPC4 ASNS ATAD3A ATIC ATP1A1 ATP2A2 ATP5F1A ATP5F1B ATP5PO ATP6V0A1 ATP6V1B2 BAX BID BLTP3B BLVRB BRIX1 BUB3 BZW1 C1QBP CACYBP CAD CALD1 CALM3 CALR CALU CAND1 CANX CAP1 CAPG CAPN1 CAPN2 CAPNS1 CAPZA1 CAPZB CAVIN1 CBR1 CC2D1A CCAR2 CCDC125 CCDC18 CCN1 CCT2 CCT3 CCT4 CCT5 CCT6A CCT7 CCT8 CD2BP2 CD44 CDC42 CDH1 CDH3 CDK1 CDK2 CDT1 CFAP184 CFL1 CKAP4 CLDN6 CLHC1 CLIC1 CLIC3 CLIC4 CLTC CNDP2 CNOT1 CNOT12 CNPY2 COASY COG6 COLGALT1 COPA COPB1 COPB2 COPG1 COPS4 COPS6 CORO1B CORO1C COTL1 CPNE1 CPNE3 CPOX CPSF6 CPT1A CRNKL1 CS CSDE1 CSE1L CTNNA1 CTNNB1 CTNND1 CTPS1 CTR9 CTSD CTTN CUL4A CYB5R1 CYFIP1 CYP4F8 DARS1 DDB1 DDOST DDRGK1 DDX1 DDX17 DDX18 DDX21 DDX27 DDX39B DDX3X DDX47 DDX5 DDX6 DERL1 DHX15 DHX9 DLD DNAH14 DNAJA1 DNAJB1 DNM1L DOP1B DPP3 DPYSL2 DSG2 DSP DSTN DTYMK DYNC1H1 DYSF ECH1 ECHS1 EEF1A1 EEF1A2 EEF1B2 EEF1D EEF2 EFHD2 EFTUD2 EGFR EHD1 EHD4 EIF2AK2 EIF2S1 EIF2S3 EIF3A EIF3B EIF3C EIF3F EIF3L EIF4A1 EIF4A3 EIF4B EIF4G1 EIF4H EIF5A EIF6 ELAC2 ELAVL1 EML3 ENO1 EPCAM EPHA2 EPPK1 EPRS1 EPS8L2 ERAP1 ERO1A ERP29 ERP44 ESYT1 ESYT2 EVPL EXOC2 EZR F3 FANCM FARSA FARSB FASN FBL FBXW11 FDPS FEN1 FH FHAD1 FKBP4 FLNA FLNB FLNC FN1 FNIP1 FSCN1 FUBP1 FUS FXR1 G3BP1 G6PD GANAB GAPDH GARS1 GART GCN1 GDI2 GET3 GFPT1 GFUS GIPC1 GLO1 GLRX3 GLUD1 GMPS GNAI3 GNB1 GOLT1B GOT1 GOT2 GPD2 GPI GSDME GSN GSS GSTO1 GSTP1 GTF2I H1-4 H1-5 H2AX H4C16 H4C3 H4C5 H4C8 HACD3 HADHA HADHB HARS1 HECTD3 HNRNPA0 HNRNPA1 HNRNPA2B1 HNRNPA3 HNRNPC HNRNPF HNRNPH1 HNRNPH3 HNRNPK HNRNPL HNRNPM HNRNPR HNRNPU HNRNPUL2 HSD17B10 HSD17B4 HSD3B7 HSP90AA1 HSP90AB1 HSP90B1 HSPA1B HSPA4 HSPA5 HSPA8 HSPA9 HSPB1 HSPD1 HSPE1 HSPH1 HUWE1 HYOU1 IARS1 ICAM1 IDH1 IDH3A IGF2BP1 IGF2BP3 ILF2 ILF3 IMMT IMPDH2 IPO5 IPO9 IQGAP1 ISYNA1 ITGA2 ITGA3 ITGA6 ITGAV ITGB1 ITGB4 ITGB6 JUP KARS1 KDM3B KHSRP KIF13A KIF24 KLC1 KLHL11 KPNA2 KPNA4 KPNA6 KPNB1 KRT10 KRT14 KRT16 KRT17 KRT18 KRT19 KRT5 KRT6A KRT7 KRT8 KRT80 KRT86 KRT9 LAMA3 LAMB3 LAMP1 LAP3 LARS1 LASP1 LDHA LDHB LETM1 LIMA1 LMNA LMNB1 LMNB2 LNPEP LONP1 LRBA LRPPRC LRRC41 LRRC47 LRRC59 LTA4H LYPLA1 MACROH2A1 MAL2 MAPK1 MAPRE1 MARS1 MAT2A MAT2B MATR3 MCM2 MCM3 MCM4 MCM5 MCM6 MCM7 MDH1 MDH2 MIF MINK1 MOGS MRE11 MRPL3 MSH2 MTA2 MTHFD1 MTHFD1L MTHFD2 MYBBP1A MYH14 MYH9 MYL12A MYL6 MYO1B MYO1C MYO1E MYO6 MYOF NACA NAE1 NAMPT NAP1L1 NAPRT NARS1 NCAPD2 NCAPG NCEH1 NCSTN NDUFS1 NELFB NFKBIZ NIBAN2 NIN NIT2 NLRP2 NME2 NMT1 NONO NOP56 NOP58 NPEPPS NPLOC4 NPM1 NQO1 NSF NSFL1C NSUN2 NT5E NUCLEOLIN NUDT21 NUMA1 NUP160 NUP93 OAT OLA1 OTUB1 P4HA1 P4HB PA2G4 PABPC1 PABPC4 PABPN1 PAFAH1B3 PAICS PARK7 PARP1 PCBP1 PCBP2 PCK2 PCNA PDCD10 PDCD6IP PDHA1 PDIA3 PDIA4 PDIA6 PDLIM5 PDXK PELP1 PEPD PEX1 PFAS PFKP PFN1 PGAM1 PGAM5 PGD PGK1 PGLS PGM1 PGM2 PGM3 PGRMC2 PHB1 PHB2 PHGDH PICALM PKM PKP2 PKP4 PLAU PLEC PLEKHA5 PLEKHA7 PLIN3 PLOD2 PLS1 PLS3 PNP POLD1 PPA1 PPIA PPIB PPL PPP1CA PPP1R13L PPP1R7 PPP2CA PPP2R1A PRDX1 PRDX3 PRDX4 PRDX5 PRDX6 PRIM2 PRKDC PRMT1 PRPF19 PRPF8 PRX PSAT1 PSMA1 PSMA2 PSMA3 PSMA4 PSMA5 PSMA6 PSMA7 PSMB1 PSMB2 PSMB3 PSMB4 PSMB5 PSMB6 PSMB8 PSMC1 PSMC2 PSMC3 PSMC6 PSMD1 PSMD11 PSMD12 PSMD13 PSMD14 PSMD2 PSMD3 PSMD5 PSMD7 PSME1 PSME2 PSME3 PSPC1 PSPH PTBP1 PTGES3 PTPN1 PTTG1 PUF60 PXDN PYGB PYGL QARS1 QTRT2 RAB11B RAB14 RAB1B RAB2A RAB5C RAB7A RAC2 RACK1 RAD23B RALY RAN RANGAP1 RBBP4 RBM14 RBM39 RCC1 RCC2 RHOC RNH1 RNPEP RPL11 RPL12 RPL13 RPL13A RPL14 RPL15 RPL18 RPL18A RPL22 RPL23 RPL24 RPL27 RPL27A RPL30 RPL31 RPL4 RPL5 RPL6 RPL7 RPL7A RPL8 RPL9 RPLP0 RPN1 RPN2 RPRD1B RPS13 RPS14 RPS15A RPS16 RPS18 RPS19 RPS2 RPS23 RPS3 RPS3A RPS4X RPS5 RPS6 RPS7 RPS8 RPS9 RPSA RRM2 RSL1D1 RTN4 RUVBL1 RUVBL2 S100A11 S100A8 S100A9 SAE1 SAFB2 SCRN1 SDHA SEC23B SEC61A1 SEPTIN2 SEPTIN7 SEPTIN9 SERPINB2 SERPINB6 SERPINE1 SERPINH1 SET SF3B3 SFN SFPQ SFXN1 SHMT2 SLC1A5 SLC25A11 SLC25A13 SLC25A24 SLC25A3 SLC25A5 SLC25A6 SLC2A1 SLC3A2 SLC44A2 SMC4 SMCHD1 SND1 SNRNP200 SNRNP70 SNRPA SNRPA1 SNRPD1 SNRPD3 SNX12 SNX2 SPR SPTAN1 SPTBN1 SQOR SRM SRRT SRSF1 SRSF10 SRSF3 SRSF4 SSB SSBP1 SSR1 SSRP1 STIP1 STOML2 SUMO2 SUPT16H SYNCRIP TACSTD2 TAGLN2 TALDO1 TARDBP TARS1 TBC1D14 TBL3 TCP1 TECR TELO2 TFAP2A TFG TFRC TGFBI TGM2 THAP9 THBS1 TJP1 TK1 TKT TLN1 TMCO1 TMEM33 TMPO TNC TNPO1 TOMM40 TOP1 TOP2A TP53 TPD52L2 TPI1 TPM3 TPR TPT1 TRA2A TRA2B TRAP1 TRIM28 TRIP13 TSN TTC9C TUBA1C TUBA4A TUBB TUBB4B TUBB6 TUBG1 TUFM TUT4 TWF1 TXN TXNDC5 TXNRD1 UAP1 UBA1 UBA52 UBE2K UBE2V1 UBXN1 UCHL1 UFL1 UGDH UGGT1 UGP2 UMPS UNC45A UPF1 UPP1 UQCRC1 UQCRC2 USO1 USP14 USP5 USP9X VARS1 VAT1 VCL VCP VDAC1 VDAC2 VDAC3 VPS13B VPS35 VSIG10L WARS1 WDR1 XPO1 XPO5 XRCC5 XRCC6 YAP1 YARS1 YBX1 YWHAB YWHAE YWHAG YWHAH YWHAQ YWHAZ ZC3HAV1

Column: 13578_2023_975_MOESM9_ESM.xlsx-I1234V-Unnamed_1
Genes (812): AARS1 ABCE1 ACAD9 ACADM ACADVL ACAT2 ACLY ACO2 ACOT7 ACSL3 ACTB ACTC1 ACTG1 ACTL6A ACTN1 ACTN4 ACTR3 ADK ADSS2 AFG3L2 AGRN AHCY AHNAK AHSA1 AK2 AKAP13 AKR1A1 ALDH1A3 ALDH7A1 ALDH9A1 ALDOA ALPK3 ALYREF ANK1 ANP32A ANP32E ANXA1 ANXA11 ANXA2 ANXA3 ANXA4 ANXA5 ANXA7 ANXA8L1 AP1B1 AP2B1 APEX1 APMAP APRT ARCN1 ARF3 ARF4 ARHGAP23 ARPC4 ASNS ATAD3A ATIC ATP1A1 ATP2A2 ATP5F1A ATP5F1B ATP5PO ATP6V0A1 ATP6V1B2 BAX BID BLTP3B BLVRB BRIX1 BUB3 BZW1 C1QBP CACYBP CAD CALD1 CALM3 CALR CALU CAND1 CANX CAP1 CAPG CAPN1 CAPN2 CAPNS1 CAPZA1 CAPZB CAVIN1 CBR1 CC2D1A CCAR2 CCDC125 CCDC18 CCN1 CCT2 CCT3 CCT4 CCT5 CCT6A CCT7 CCT8 CD2BP2 CD44 CDC42 CDH1 CDH3 CDK1 CDK2 CDT1 CFAP184 CFL1 CKAP4 CLDN6 CLHC1 CLIC1 CLIC3 CLIC4 CLTC CNDP2 CNOT1 CNOT12 CNPY2 COASY COG6 COLGALT1 COPA COPB1 COPB2 COPG1 COPS4 COPS6 CORO1B CORO1C COTL1 CPNE1 CPNE3 CPOX CPSF6 CPT1A CRNKL1 CS CSDE1 CSE1L CTNNA1 CTNNB1 CTNND1 CTPS1 CTR9 CTSD CTTN CUL4A CYB5R1 CYFIP1 CYP4F8 DARS1 DDB1 DDOST DDRGK1 DDX1 DDX17 DDX18 DDX21 DDX27 DDX39B DDX3X DDX47 DDX5 DDX6 DERL1 DHX15 DHX9 DLD DNAH14 DNAJA1 DNAJB1 DNM1L DOP1B DPP3 DPYSL2 DSG2 DSP DSTN DTYMK DYNC1H1 DYSF ECH1 ECHS1 EEF1A1 EEF1A2 EEF1B2 EEF1D EEF2 EFHD2 EFTUD2 EGFR EHD1 EHD4 EIF2AK2 EIF2S1 EIF2S3 EIF3A EIF3B EIF3C EIF3F EIF3L EIF4A1 EIF4A3 EIF4B EIF4G1 EIF4H EIF5A EIF6 ELAC2 ELAVL1 EML3 ENO1 EPCAM EPHA2 EPPK1 EPRS1 EPS8L2 ERAP1 ERO1A ERP29 ERP44 ESYT1 ESYT2 EVPL EXOC2 EZR F3 FANCM FARSA FARSB FASN FBL FBXW11 FDPS FEN1 FH FHAD1 FKBP4 FLNA FLNB FLNC FN1 FNIP1 FSCN1 FUBP1 FUS FXR1 G3BP1 G6PD GANAB GAPDH GARS1 GART GCN1 GDI2 GET3 GFPT1 GFUS GIPC1 GLO1 GLRX3 GLUD1 GMPS GNAI3 GNB1 GOLT1B GOT1 GOT2 GPD2 GPI GSDME GSN GSS GSTO1 GSTP1 GTF2I H1-4 H1-5 H2AX H4C16 H4C3 H4C5 H4C8 HACD3 HADHA HADHB HARS1 HECTD3 HNRNPA0 HNRNPA1 HNRNPA2B1 HNRNPA3 HNRNPC HNRNPF HNRNPH1 HNRNPH3 HNRNPK HNRNPL HNRNPM HNRNPR HNRNPU HNRNPUL2 HSD17B10 HSD17B4 HSD3B7 HSP90AA1 HSP90AB1 HSP90B1 HSPA1B HSPA4 HSPA5 HSPA8 HSPA9 HSPB1 HSPD1 HSPE1 HSPH1 HUWE1 HYOU1 IARS1 ICAM1 IDH1 IDH3A IGF2BP1 IGF2BP3 ILF2 ILF3 IMMT IMPDH2 IPO5 IPO9 IQGAP1 ISYNA1 ITGA2 ITGA3 ITGA6 ITGAV ITGB1 ITGB4 ITGB6 JUP KARS1 KDM3B KHSRP KIF13A KIF24 KLC1 KLHL11 KPNA2 KPNA4 KPNA6 KPNB1 KRT10 KRT14 KRT16 KRT17 KRT18 KRT19 KRT5 KRT6A KRT7 KRT8 KRT80 KRT86 KRT9 LAMA3 LAMB3 LAMP1 LAP3 LARS1 LASP1 LDHA LDHB LETM1 LIMA1 LMNA LMNB1 LMNB2 LNPEP LONP1 LRBA LRPPRC LRRC41 LRRC47 LRRC59 LTA4H LYPLA1 MACROH2A1 MAL2 MAPK1 MAPRE1 MARS1 MAT2A MAT2B MATR3 MCM2 MCM3 MCM4 MCM5 MCM6 MCM7 MDH1 MDH2 MIF MINK1 MOGS MRE11 MRPL3 MSH2 MTA2 MTHFD1 MTHFD1L MTHFD2 MYBBP1A MYH14 MYH9 MYL12A MYL6 MYO1B MYO1C MYO1E MYO6 MYOF NACA NAE1 NAMPT NAP1L1 NAPRT NARS1 NCAPD2 NCAPG NCEH1 NCSTN NDUFS1 NELFB NFKBIZ NIBAN2 NIN NIT2 NLRP2 NME2 NMT1 NONO NOP56 NOP58 NPEPPS NPLOC4 NPM1 NQO1 NSF NSFL1C NSUN2 NT5E NUCLEOLIN NUDT21 NUMA1 NUP160 NUP93 OAT OLA1 OTUB1 P4HA1 P4HB PA2G4 PABPC1 PABPC4 PABPN1 PAFAH1B3 PAICS PARK7 PARP1 PCBP1 PCBP2 PCK2 PCNA PDCD10 PDCD6IP PDHA1 PDIA3 PDIA4 PDIA6 PDLIM5 PDXK PELP1 PEPD PEX1 PFKP PFN1 PGAM1 PGAM5 PGD PGK1 PGLS PGM1 PGM2 PGM3 PGRMC2 PHB1 PHB2 PHGDH PICALM PKM PKP2 PKP4 PLAU PLEC PLEKHA5 PLEKHA7 PLIN3 PLOD2 PLS1 PLS3 PNP POLD1 PPA1 PPIA PPIB PPL PPP1CA PPP1R13L PPP1R7 PPP2CA PPP2R1A PRDX1 PRDX3 PRDX4 PRDX5 PRDX6 PRIM2 PRKDC PRMT1 PRPF19 PRPF8 PRX PSAT1 PSMA1 PSMA2 PSMA3 PSMA4 PSMA5 PSMA6 PSMA7 PSMB1 PSMB2 PSMB3 PSMB4 PSMB5 PSMB6 PSMB8 PSMC1 PSMC2 PSMC3 PSMC6 PSMD1 PSMD11 PSMD12 PSMD13 PSMD14 PSMD2 PSMD3 PSMD5 PSMD7 PSME1 PSME2 PSME3 PSPC1 PSPH PTBP1 PTGES3 PTPN1 PTTG1 PUF60 PXDN PYGB PYGL QARS1 QTRT2 RAB11B RAB14 RAB1B RAB2A RAB5C RAB7A RAC2 RACK1 RAD23B RALY RAN RANGAP1 RBBP4 RBM14 RBM39 RCC1 RCC2 RHOC RNH1 RNPEP RPL11 RPL12 RPL13 RPL13A RPL14 RPL15 RPL18 RPL18A RPL22 RPL23 RPL24 RPL27 RPL27A RPL30 RPL31 RPL4 RPL5 RPL6 RPL7 RPL7A RPL8 RPL9 RPLP0 RPN1 RPN2 RPRD1B RPS13 RPS14 RPS15A RPS16 RPS18 RPS19 RPS2 RPS23 RPS3 RPS3A RPS4X RPS5 RPS6 RPS7 RPS8 RPS9 RPSA RRM2 RSL1D1 RTN4 RUVBL1 RUVBL2 S100A11 S100A8 S100A9 SAE1 SAFB2 SCRN1 SDHA SEC23B SEC61A1 SEPTIN2 SEPTIN7 SEPTIN9 SERPINB2 SERPINB6 SERPINE1 SERPINH1 SET SF3B3 SFN SFPQ SFXN1 SHMT2 SLC1A5 SLC25A11 SLC25A13 SLC25A24 SLC25A3 SLC25A5 SLC25A6 SLC2A1 SLC3A2 SLC44A2 SMC4 SMCHD1 SND1 SNRNP200 SNRNP70 SNRPA SNRPA1 SNRPD1 SNRPD3 SNX12 SNX2 SPR SPTAN1 SPTBN1 SQOR SRM SRRT SRSF1 SRSF10 SRSF3 SRSF4 SSB SSBP1 SSR1 SSRP1 STIP1 STOML2 SUMO2 SUPT16H SYNCRIP TACSTD2 TAGLN2 TALDO1 TARDBP TARS1 TBC1D14 TBL3 TCP1 TECR TELO2 TFAP2A TFG TFRC TGFBI TGM2 THAP9 THBS1 TJP1 TK1 TKT TLN1 TMCO1 TMEM33 TMPO TNC TNPO1 TOMM40 TOP1 TOP2A TP53 TPD52L2 TPI1 TPM3 TPR TPT1 TRA2A TRA2B TRAP1 TRIM28 TRIP13 TSN TTC9C TUBA1C TUBA4A TUBB TUBB4B TUBB6 TUBG1 TUFM TUT4 TWF1 TXN TXNDC5 TXNRD1 UAP1 UBA1 UBA52 UBE2K UBE2V1 UBXN1 UCHL1 UFL1 UGDH UGGT1 UGP2 UMPS UNC45A UPF1 UPP1 UQCRC1 UQCRC2 USO1 USP14 USP5 USP9X VARS1 VAT1 VCL VCP VDAC1 VDAC2 VDAC3 VPS13B VPS35 VSIG10L WARS1 WDR1 XPO1 XPO5 XRCC5 XRCC6 YAP1 YARS1 YBX1 YWHAB YWHAE YWHAG YWHAH YWHAQ YWHAZ ZC3HAV1

Column: 13578_2023_975_MOESM7_ESM.xlsx-G542X-Unnamed_1
Caption: three fragments and a maximum of six peptides used in the quantification (Additional file **7**)  Additional file 7: Data S5. List of differentially expressed proteins (DEPs) in the different 16HBE mutant cell lines (p-value < 0.05)
Genes (165): ACOT7 ACTC1 ACTN1 ACTN4 AGRN AHCY ALPK3 ANXA1 ANXA11 ANXA3 APEX1 ARPC4 BID BLVRB C1QBP CALD1 CALR CALU CAND1 CAP1 CAPZB CBR1 CD44 CDK1 CDK2 CKAP4 CLIC1 CMC2 CNDP2 COASY COPA COPB1 COPB2 COTL1 CPSF6 CPT1A DDOST DDX5 DHX15 DSG2 DYSF ECH1 EEF1G EHD4 EIF3A EIF3B ELAVL1 EPHA2 EPPK1 ERO1A ERP44 ESYT1 ESYT2 FBXW11 FEN1 FHAD1 FLNA FLNC FN1 FXR1 GANAB GFPT1 GNAI3 H2AX HACD3 HNRNPK HSPA9 HYOU1 ICAM1 IDH3A IGFN1 ILF2 IPO9 KDM3B KRT86 LAMP1 LETM1 MCM2 MCM4 MCM5 MCM6 MIF MOGS MYH9 MYL6 MYO1E MYO6 NAMPT NCEH1 NELFB NFKBIZ NIN NOP58 NPM1 NUP93 OTUB1 PABPN1 PARK7 PARP1 PDIA4 PDIA6 PDXK PHB1 PLEC PPIA PRDX3 PRDX4 PRKDC PSMD3 PSMD5 PSME2 PTBP1 PUF60 PXDN PYGB RAB2A RAB5C RAB7A RAC2 RAN RBBP4 RBM14 RBM39 RCC1 RPL14 RPN1 RPN2 RTN4 SAFB2 SEPTIN9 SERPINB2 SF3B3 SFPQ SFXN1 SLC44A2 SMC4 SRRT SRSF4 STIP1 SYK TBL3 TF THAP9 TLN1 TMCO1 TNPO1 TOP1 TOP2A TPD52L2 TPM3 TRA2B TRAP1 TUFM TWF1 TXNRD1 UAP1 UBXN1 UPF1 USO1 VAT1 VDAC3 VPS35 WDR1 XPO5 XRCC5

Column: 13578_2023_975_MOESM7_ESM.xlsx-F508del-Unnamed_1
Genes (233): ABCE1 ACAD9 ACOT7 ACTC1 ADK AGRN AHCY AHSA1 ANXA1 ANXA2 ANXA3 ANXA4 ANXA7 AP2B1 ARF3 ARF4 ARPC4 BID C1QBP CALD1 CALR CALU CAND1 CAP1 CAPZB CBR1 CCAR2 CD44 CDK1 CDK2 CKAP4 CLHC1 CLIC4 CMC2 CNDP2 CNOT1 COASY COPA COPB1 CPNE3 CPT1A CSE1L CUL4A DDOST DDX17 DDX18 DDX21 DDX3X DDX47 DERL1 DHX15 DLD DPP3 DSG2 ECH1 EEF1A1 EEF1D EEF2 EHD1 EIF3A EIF3B EIF3C EIF3F ELAVL1 EPHA2 ERAP1 ERO1A ERP29 ERP44 ESYT1 EVPL FBXW11 FDPS FEN1 FKBP4 FLNA FLNB FLNC FN1 FNIP1 FUS G3BP1 G6PD GCN1 GFPT1 GNAI3 GREB1 GSDME GSTO1 GTF2I H2AX HACD3 HADHA HADHB HNRNPK HNRNPL HNRNPM HSPA9 HSPB1 HUWE1 HYOU1 IDH3A ISYNA1 KDM3B KPNB1 KRT7 KRT8 KRT86 LDHA LDHB LETM1 LMNB1 LMNB2 MATR3 MCM5 MIF MOGS MRE11 MTA2 MYH9 MYL6 MYO1E MYO6 NAMPT NCEH1 NELFB NFKBIZ NME2 NMT1 NOP58 NPM1 NQO1 NSF NSUN2 NUMA1 NUP93 OLA1 OTUB1 PABPC1 PARK7 PCBP1 PDIA4 PDIA6 PEPD PGAM1 PGAM5 PGK1 PHB2 PHGDH PKP2 PKP4 PLEC PLIN3 PPIA PPP2R1A PRDX3 PRDX4 PRDX5 PRDX6 PRMT1 PSMD1 PSMD3 PSME3 PTTG1 PUF60 PXDN PYGB QTRT2 RAB14 RAB5C RAB7A RAN RBBP4 RBM14 RBM39 RCC1 RHOC RPL14 RPN1 RPN2 RTN4 SARNP SCRN1 SDHA SEPTIN7 SERPINE1 SET SLC44A2 SMC4 SNRPD1 SNX12 SNX2 SPAG1 SRRT SRSF1 SRSF4 SSRP1 SUMO2 SYNC TBL3 TFG TFRC TGM2 THAP9 TKT TMCO1 TOMM40 TOP1 TOP2A TPM3 TRA2B TRAP1 TRIM28 TRPV2 TSN TTC9C TUFM TUT4 TXNRD1 UCHL1 UGDH UMPS UQCRC2 USO1 VAT1 VDAC1 VDAC2 VDAC3 VPS35 WDR1 XPO5 XRCC5 YAP1

Column: 13578_2023_975_MOESM7_ESM.xlsx-N1303K-Unnamed_1
Genes (146): ACAD9 ACADM ACOT7 ACTC1 ACTN4 ANK1 ANXA1 ANXA2 ANXA3 ANXA4 ARF4 ARPC4 ASNS BLVRB BUB3 CALD1 CALR CAP1 CAPG CCAR2 CCN1 CKAP4 CMC2 COASY COPG1 COPS6 CPNE1 CPT1A CSDE1 CUL4A DDOST DDX47 DDX5 DHX9 DYSF EEF1A1 EHD1 EHD4 EIF3F EIF3L ELAVL1 EPCAM ERO1A ESYT1 FANCM FAS FBXW11 FDPS FEN1 FKBP4 FLNB FN1 FNIP1 G6PD GFPT1 GLRX3 GREB1 GSTO1 GTF2I HADHA HNRNPK HSD17B10 HSPB1 IGFN1 KRT7 KRT8 LASP1 LDHA LDHB LMNA MCM2 MCM3 MCM6 MIF MRE11 MYH14 MYH9 MYO1E NAMPT NCEH1 NMT1 NOP56 NSUN2 NUMA1 OTUB1 PABPC1 PARK7 PDIA4 PELP1 PGAM1 PGAM5 PGK1 PGM1 PHGDH PKP2 PLEC PPIB PPP2R1A PRDX4 PRDX6 PSME3 PTTG1 PXDN RAB14 RAB1B RAB7A RACK1 RAN RBM14 RBM39 RHOC RPN1 RPN2 SCRN1 SEPTIN7 SERPINB2 SF3B3 SFXN1 SND1 SNRPD1 SNX12 SPAG1 SPTBN1 SQOR SRRT SRSF1 SSBP1 SSRP1 TELO2 TFG TFRC TGM2 TKT TMCO1 TNPO1 TPR TRA2B TRAP1 TTC9C TUFM UBA1 UPF1 VDAC3 VPS35 XRCC6 YAP1

Column: 13578_2023_975_MOESM7_ESM.xlsx-G551D-Unnamed_1
Genes (164): ACADM ACLY ACOT7 ACTC1 ACTG1 AHCY AHSA1 ANXA3 ANXA4 ANXA7 ARF3 BID BLVRB BUB3 C1QBP CALD1 CAP1 CBR1 CCAR2 CD44 CDK1 CKAP4 CLIC1 CMC2 COASY COPB1 COPS6 CPT1A DDOST DDX17 DDX18 DDX21 DDX3X DLD EEF1B2 EEF1D EEF1G EHD1 EHD4 EIF3F EIF3L ELAVL1 EPHA2 ERAP1 ERO1A ERP29 ESYT1 FAS FBXW11 FDPS FEN1 FHAD1 FLNA FN1 FNIP1 FUBP1 FUS G6PD GANAB GFPT1 GNAI3 GSDME GSTO1 H2AX HNRNPC HNRNPM ICAM1 IDH3A IGFN1 ILF3 ISYNA1 KDM3B KHSRP KIF24 KRT7 KRT8 LASP1 LDHA LDHB LMNA LMNB1 LRBA MIF MOGS MYH9 MYL6 MYO1E NAMPT NCEH1 NFKBIZ NIN NMT1 NQO1 NSUN2 NUP93 OLA1 OTUB1 PA2G4 PABPC1 PARP1 PCBP1 PCBP2 PELP1 PGAM1 PGK1 PKP2 PKP4 PLEC PPP2R1A PRDX3 PRDX4 PRDX6 PRKDC PRMT1 PSMD3 PSME3 PUF60 QTRT2 RAB5C RAB7A RACK1 RAN RBBP4 RBM14 RBM39 RCC1 RCC2 RHOC RPN1 RPN2 RTN4 SARNP SEPTIN7 SEPTIN9 SERPINB2 SNRPD1 SNX2 SQOR SRSF1 SRSF4 SSRP1 SYNC TBL3 TFG THAP9 TMCO1 TOP2A TP53 TRA2B TRAP1 TRIM28 TTC9C TUFM TUT4 TXNRD1 UFL1 UMPS UPF1 UQCRC2 VAT1 VPS35 WDR1 XRCC5 XRCC6

Column: 13578_2023_Article_975.nxml--Unnamed_0
Caption: was also observed in most cases. In total, we found 11 such cases in G54**2**  List of the differentially expressed detected translated-transcripts (Dtt) at the mRNA and protein levelsACTCAFG32AHNKBGH3CADH3CCAR2CLD6CPT1ACTL2EHD1GSDMEGSTO1K1C17KI13AKRT86ML12AMRE11NUMA1OTUB1PKP4PNPHTACD2TBB6TENATOP2AVDAC3YAP1
Genes (10): ARHGAP45 ATP5F1D HERC5 IFI44 IFIT1 ISG15 NIBAN1 TMEM259 TMX4 ZFP28

Column: 13578_2023_Article_975.nxml--F508del
Genes (15): ACTC1 CCAR2 CPT1A EHD1 GSDME GSTO1 KRT86 MRE11 NUMA1 OTUB1 PKP4 SLC44A2 TOP2A VDAC3 YAP1
